Gene lists read by software from the paper's tables and supplementary files (Rummagene). Names were converted to human gene symbols, whatever the organism studied; row order is not kept.

Genes (224): MECOM TM4SF1 SORBS2 REEP5 CDK8 JUND ACTB ZFP36 TAGLN PALLD STK3 IFI27 DCN SYT11 SERTAD3 UBC TNFAIP3 AIF1L SCD SPEN PPFIA2 ABCB1 MPPED2 PPFIBP1 CLDN5 PHF20L1 XAF1 THSD4 PTPRG DLC1 SCD5 ITM2A RPS26 CCL2 FCHSD2 NPAS1 PTPRK ZNF608 VWF MICU1 WASF3 SEC22C DPP6 ZEB1 MYH11 JUNB SLC38A11 CCDC136 QKI MYOF UBIAD1 VCL UTRN SLCO1A2 EPS8 PPP3CB ATP10A UNC79 SCAMP2 TPM4 TPM1 ACTG1 ZNF423 PDGFRB IMMP2L IFNAR2 NOTCH3 PRKG1 A2M ITM2B EBF1 CHRM3 CRIM1 SULT4A1 IGF1R FLNA N4BP2L2 ZFHX3 RPS17 MCAM NR4A1 ATRNL1 HIPK2 ARHGAP29 KIF3A PDE4D NALCN HLA-A S1PR5 MYH9 DUSP1 SAT1 PTN GALNT18 EGR1 MYL6 UBA2 PPP1R12A MYL9 COL4A2 VIM PLCE1 ZC3H13 ITIH5 NDFIP1 NFKBIA KLF2 ADAMTS1 HLA-E ETV6 THBS1 RPL37A SPARCL1 ATP1A2 PAM CALD1 ID1 LMOD1 TGFBR2 DSTN MAP3K13 FOS KCNC1 SPARC NR3C2 ZFAND5 ITGA1 RPS4X DGKB KHDRBS3 FRMD3 LPP ACTA2 SPATS2L SP100 IGFBP7 HSPA1A JUN CRISPLD2 MAP1B DGKH ESYT2 ATF3 COL4A1 RAB1A FOXP1 NAMPT B2M PRKCE SPTBN1 COX4I1 ZBTB16 STOM KALRN DOCK10 CEBPD MT2A ST6GALNAC3 ITFG1 SPOCK2 UBB IER3 PTPRE FRMD5 SVIL FN1 ABCG2 TJP1 TMSB10 SERPINA1 RBPMS TNS1 SYNE2 HLA-B HLA-C SON DYNC1I1 GADD45B RPLP1 MYO1E SEC61B MTUS1 TIMP3 PTMA SLC7A5 UACA SNRPN COBLL1 GAD1 NFIB RBMS3 DDX5 KIF1A PRKACB GPHN MTUS2 ZEB2 RGS16 SERTAD1 SF3B4 FGF13 NIPBL SLC2A1 RNF152 RPS14 PHLPP1 TACC1 ATP8A2 FLT1 ACTN4 GNAS GRIP1 TTBK2 ST6GAL1 EPAS1 PLXNB1 TMSB4X RHOB BTG2 AFF1 EMCN DDX3X SIPA1L1 PHLDB2
Column: 13059_2020_2257_MOESM12_ESM.xls-Human_geneLists-SingleCell_Lake_cbl_Endothelial
Caption: each cell type, having derived cell-type markers from independent (“Methods and materials”; Additional file **12**)  Additional file 12: Table S11. Cell type marker lists used in analyses

Genes (216): TTC3 SAT1 EIF4A3 CARD11 NLRP1 SP100 ELAVL2 DNM1 PTPRC RBM47 DSCAM CYRIB AKAP13 PIK3R5 CD74 PIAS1 RBFOX3 CDH18 PICALM CELF2 ASIC2 WDFY4 FMNL3 LPAR6 RUNX1 ITGAX FGD4 ANKS1A ITSN2 CAMK4 MYO1F MT2A DAAM2 PDE1A SLC27A1 RALYL PRPF38B TENM4 CHD9 RPS6KA2 ATM CYFIP1 GABRA2 LRRK1 SYK LYN APP TGFB1 SRGAP2 SH3KBP1 KBTBD12 ALOX5 OPCML THRB ABLIM1 MAP1B LDLRAD4 IL18 FRMPD4 IFNGR1 SKAP2 PTPRJ PKN2 ADGRA3 BHLHE41 ARHGAP25 DOCK2 PRDM11 ABCC4 SDCCAG8 TNS3 SRGAP2B PTPRE LHFPL2 CSGALNACT1 IKZF1 SHTN1 RBFOX1 TTBK2 DISC1 SLC8A1 RASGEF1C TTYH1 ELF1 MYCBP2 MCTP1 ENTPD1 MGAT4A BCL11B CX3CR1 BNC2 MARCHF1 PDE3B RIMS1 UBE2E2 RIMS2 IRAG2 SNAP25 ENTREP1 ST6GALNAC3 SPECC1 MAP3K5 BLNK LIMCH1 MAP4K4 EIF4A1 PRKAG2 LPCAT2 CLEC2L TBC1D22A SLC1A3 TNRC6A TBC1D5 ZEB2 CDHR3 LY86 MBNL1 RAP1A ZSWIM6 HDAC9 KCNIP1 NCKAP1L UVRAG CSF3R SRGN ZNF385B RUNX2 SCN2A ZNF710 NRG1 TCF12 DOCK10 SPRED1 TSPAN13 MSR1 EIF5AL1 MARCHF3 ELF4 CADPS2 PRKCA VWA8 RAD51B CD86 NFIB GRIK2 SP140 LPP ZNF385D LRRC49 STXBP5L SYT1 TLE4 RELN DLG2 SGCZ PREX1 PALD1 FOXP2 PCLO GRID2 BMP2K FHIT ARHGAP26 SLC4A7 KCNT1 RIN3 LST1 POU6F2 MACF1 SMAP2 GAB2 IMMP2L IL6ST TOM1L2 HLA-DRA ECHDC2 ZFP36L2 KCND2 CSF1R HIVEP3 A2M CALN1 ZFP36L1 ETV6 SSH2 ZFHX3 CMIP FCHSD2 FSTL5 L3MBTL4 NIPBL RIT2 SLCO2B1 RNF213 JAZF1 MERTK HLA-DRB1 SH3GL2 MAML3 ANKRD44 TAB2 PLCG2 DIAPH2 ABR MAF USP53 QKI GLIS3 FLI1 PTPRB SH3RF3 KHDRBS3 SORL1 SCN8A RYR1 GLCCI1
Column: 13059_2020_2257_MOESM12_ESM.xls-Human_geneLists-SingleCell_Lake_cbl_Neuron_Gran
Caption: each cell type, having derived cell-type markers from independent (“Methods and materials”; Additional file **12**)  Additional file 12: Table S11. Cell type marker lists used in analyses

Genes (221): APLP1 ELMO1 USP22 SORT1 GAB1 TRAPPC1 DOCK1 FHIT PTPRK OPALIN SLC25A13 DAAM2 PHLDB1 LPGAT1 GAB2 ANK3 MARCHF1 FAM13C SAMD12 USP54 TMEM179B TMEM164 EXOC6B DSCAML1 CPQ CDH20 CNTNAP4 TTYH2 FBXL7 OLFM2 KCNH8 ARAP2 ST6GALNAC3 RASGRP3 RWDD3 CNDP1 KLC1 SH3TC2 MYRF TNFAIP3 RFTN2 PSD3 ABCA2 NAPB TRIM2 TOX2 DOCK4 ARHGAP24 PTGDS FGFR2 UNC5C GPRC5B DNAJC6 CNP INPP5D SH3GL3 AOAH PLXDC2 GRAMD1C CHST11 SORCS2 RERG HS3ST4 ANKRD18A SLAIN1 DPYD ALCAM GRIA3 PTPRD ATP8A1 GNG7 GSN MEF2C TMEM176A TNFSF13 ST6GAL1 COL4A5 TMEFF2 ANKIB1 ARHGAP21 COBL TMTC2 SHTN1 TP53 ENOX1 MKLN1 COLGALT2 PIEZO2 SLC9A9 CLDND1 SFMBT2 POLR2F C10orf90 EPB41L2 DLG2 FAM107B ANLN QDPR ZDHHC20 RPS8 TJP1 INTU ATP10B AGAP1 ITPR2 FRYL ITGA7 LPAR1 AKAP6 SYNDIG1 PRKD1 LMTK1 DLG1 KIF6 BCAS1 PLD1 MYO1D MAGI2 MVB12B ACSS3 KIF13B LIMCH1 AK5 EGR3 TMEM165 SCD DIP2B FRMD4A AGPAT4 CLMN NCOA7 LRRFIP1 DDAH1 CD22 PCSK2 FMNL2 PSEN1 TMX2 ITGA2 LANCL1 SPOCK3 LAMP5 ARHGAP15 HIPK2 EHD4 PLEKHH1 CNTN2 SRCIN1 DLC1 ANO4 TBXAS1 NPAS3 PXK MAL AOPEP DNM3 SIK3 ADAMTS17 TMEM144 ETNPPL ADAM28 SLC12A2 UGT8 RPS5 CANX P2RY12 ARHGAP22 SH3D19 MEF2A FAM107A CARNS1 KCNQ3 WSB1 CPED1 SEPTIN7 ASPA COL21A1 HIP1 FOLH1 CLDN11 SLCO3A1 SHROOM4 ABCA8 TMEM176B NAV3 SECISBP2L GLDN PRUNE2 ENPP2 TCF12 SLC15A2 MAP7 C3 ITPKB KLHL4 FA2H LDB3 DOCK8 PCSK6 GRM3 KNOP1 ATP8B4 FNBP1 MOG NCAM2 GPM6B DST KCNN3 TMBIM1 APBB1IP SEMA4D SLCO1A2 CDK18 PDE1C RTN4 EGFR CCDC88A HS3ST5 SYNJ2 MAN2A1 MAP4K5
Column: 13059_2020_2257_MOESM12_ESM.xls-Human_geneLists-SingleCell_Lake_cbl_Microglia
Caption: each cell type, having derived cell-type markers from independent (“Methods and materials”; Additional file **12**)  Additional file 12: Table S11. Cell type marker lists used in analyses

Genes (209): ZDHHC14 ANO4 PDE7B NCKAP5 PDZRN4 GRIA2 TMEM132C HS6ST3 PRRX1 PTPRG DUSP1 FER LRRC7 DNAJB1 PPP2R2B TF DOCK5 COL11A1 UNC80 TTC28 MOBP NCAM1 PLCL1 DST SLC44A5 PEX5L CTNNA2 SNTG1 TCF12 SPATA6 SULF2 RNF220 PALS2 FGF12 GLCCI1 DPP10 GRIK4 ITPR2 DOCK8 STK32B DOCK2 AFF3 NTM PCDH9 PARD3 SOX5 DCC DSCAML1 ZEB1 BRINP3 APBB2 SCD5 SHISA9 SLC39A1 KHDRBS3 EGR2 FAM135B DUSP4 ANK2 CTTNBP2 SGCD SYPL2 REV3L DUSP6 CUX2 PRKCA NCALD SLC44A2 NLGN1 PLCB1 SLC44A1 MTPN TAOK3 SNX33 CHL1 ADAMTS17 ROBO1 NKAIN3 EGR1 AGAP1 IL1RAPL1 BCAS1 XKR4 ADAM12 FRMD4B TSPAN5 KAT2B ASAP1 SMO FCHSD2 THTPA ADARB2 TOX ZSWIM6 SMOC1 DNAJC14 PID1 PIP4K2A CSMD2 IGF1R SLC38A3 CACNA2D3 GRIA3 FHIT UST GRIA4 CNTN3 KLF12 PTN ST18 EPN2 PRKD1 MBP CACNA1A ZEB2 CDH20 PREX2 PLP1 PLPPR1 TLCD1 TANC2 KCNMA1 TNIK LSAMP EDIL3 QKI ITGB8 SNX22 CSMD3 GPC6 NLGN4X PDZD2 DGKB TTLL7 NCAM2 SLC24A2 NRG3 DISC1 RASSF8 MEGF11 EPHB6 SLC6A11 CNTNAP5 MAML2 FYN SLC48A1 SLC3A2 PDE8A HIP1 VCAN SMPD1 CDH13 DUSP5 DOCK10 RPS18 COL9A1 PHLPP1 ZNF462 PCDH7 GRIK1 KCNIP1 MTSS1 SH3D19 KIAA1217 CERCAM STX1A SLC7A10 SLC5A11 NTN1 SEZ6L SCN1A FERMT1 NTRK3 TACO1 BHLHE22 GRM5 PDE4B PPM1H NAV2 TMEM132D NALF1 TIMM8B PRMT8 DLGAP1 MARCHF1 ADGRL3 MYH10 FRMD5 KAZN PIK3R1 SNTA1 PEAK1 RGS6 BCAN WASF1 SSR4 ERBB4 NAV1 SIK3 MAP4K4 SERINC5 KIF13A SLC1A2 GRM7 AMZ1 THSD7A RIN2 CTNNA3 MAP2
Column: 13059_2020_2257_MOESM12_ESM.xls-Human_geneLists-SingleCell_Lake_cbl_Oligo
Caption: each cell type, having derived cell-type markers from independent (“Methods and materials”; Additional file **12**)  Additional file 12: Table S11. Cell type marker lists used in analyses

Genes (203): SRRM3 SHANK2 CNTNAP4 MMP16 FHOD3 ST6GAL2 DHRS9 DAB2 SPOCK3 PTPRZ1 SLC4A10 RYR1 AUTS2 GPC6 GRM3 CSMD3 PRKG1 NFIB SCLT1 ALCAM ENOX1 MACROD2 GRIN2B PPFIA2 VCAN PLXNA4 ATP2B2 QKI LRRC4C DMD NPAS3 ATP1A3 EXPH5 GRM8 PKP4 LCORL RAPGEF2 OPCML ELMOD1 RPS17 RPS16 DSCAM RPS14 PTPRM IQCJ-SCHIP1 NRCAM CLMP DDX3X NXPH1 AMPH MAGI2 NOVA1 RGS7BP GRIK3 DHRS7 RBMS1 CYTIP SLC35F1 PRKCG CACNB4 RUNDC3B DGKI DGKH AGBL4 PCDH15 SLC4A8 LRFN5 ADAM11 NRXN3 ADAM12 ANO4 EFNA5 RAB3C PPP4R4 ZNF536 NALF1 CADPS ITPR1 KCNIP4 ABTB3 HS6ST3 DDIT4 CRACD DNER DRC11 CACNA1D EIF4G3 ASTN2 IL1RAPL1 PAM ADGRB3 RCAN2 LHFPL3 ATP1B1 SYN2 CCDC91 HIPK2 CEP126 GRID1 CACNG8 HECW1 MDGA2 TAFA2 SYT2 APPL2 LRRTM4 GALNT14 DNAH14 DSCAML1 NBEA DLG2 MAN1A1 SOX6 SPOCK1 NOS1AP FBXL17 PCDH9 GAD2 SGK1 SLC6A1 RPS12 PPP2R3A DCLK1 RASSF8 CCSER1 MPPED2 PBX1 AHI1 MARCHF11 NOS1 KIT SLC12A5 HIVEP3 APP GALNT18 ASIC2 ZNF804B LMCD1 PPM1L TFAP2B MYH10 VWA8 ARHGAP32 OPHN1 LSAMP KIRREL3 TMEM117 XYLT1 NTRK2 CCDC88A CYTH4 SLC24A2 SCN1B PTCHD4 WWP1 SLC8A3 TRIM9 GLCE ATRNL1 GAD1 MYO16 DAGLB PDE4D TRPC5 FRMD3 VAV3 KCTD8 LUZP2 HCN1 RAB31 TMEM108 TNR LRP1B SPATS2L PLCH1 AKAP6 ERC2 ASTN1 MEGF10 MYO6 GRIA4 DBI GABRA1 DGKB SIAH3 CSMD2 BDP1 DDX39B RPS15A CHST11 DAPP1 SYNDIG1 TBC1D4 FSTL4 MYT1L SORBS1 SEMA5A KCNQ5 GABRG2 CSMD1 CACNG2 MORF4L2 PTPRT
Column: 13059_2020_2257_MOESM12_ESM.xls-Human_geneLists-SingleCell_Lake_cbl_OPC
Caption: each cell type, having derived cell-type markers from independent (“Methods and materials”; Additional file **12**)  Additional file 12: Table S11. Cell type marker lists used in analyses

Genes (206): HECW1 VAV3 CEP126 CADPS PBX1 ZFPM2 GPHN RASSF8 KIRREL3 RYR1 SCN1A GABRG2 ESRRG SLC4A8 GABRA1 RBP7 PKP4 HS6ST3 RNASEK PVALB ANKRD26 TRIM9 DCLK1 KCNJ10 SLC12A5 DSCAML1 SLC8A1 EZR RPL37 APLP1 FHIT CSMD1 KCNIP4 KIT GRM1 XKR4 RPS11 RBMS3 GPR37L1 CUX2 SIPA1L3 NIN PSD2 LRP4 ADGRB3 FRMD4A KLF12 TAFA2 DLGAP1 MAP3K13 GRIA3 TRPC5 RGS7BP GAD1 NLGN1 RBP1 MAGI2 SLC24A3 RNF167 SORBS1 ZHX2 RPL34 SCLT1 SGK1 GALNT14 PRMT8 MYT1L MACROD2 FGFR2 SYN3 PLCH1 CSMD2 SHISA6 PHYHIPL NAV2 NTRK2 SLC17A7 EFEMP1 PTPRK RORA PHACTR2 PAM PTPRR RPL11 RPL17 SLC44A5 ENOX1 TMEM59L TFAP2B MYO16 FRMPD4 RAB33A RAB3A GALNTL6 SIK3 NEFM INPP4B CACNG2 DGKI HCN1 EML5 RPS19 RNASE1 SORCS1 TLE5 LPP MAST4 DCLK2 FHOD3 DSCAM THSD7A NCALD SORL1 TCERG1L SNRPN GRIK3 IQCJ-SCHIP1 ZNF521 ZNF536 CCDC88A TMEM117 PTPRT LRFN5 PPP2R1A ADARB2 QDPR DRC11 FAM135B ERC2 MCC NOS1AP CEP85L RAB3C RPL24 GRID2 DGKB OSBP2 DNER SYNDIG1 RPL18 CACNA2D3 GRIA4 NPY CSMD3 FUT8 MAPK10 RGS7 TNR PLD3 SLC6A1 CNTNAP5 AFF3 ADAM11 UNC5D KCNMA1 MEGF10 RPL37A CDH22 LMO4 UTRN ALDH1L1 FGD4 PTCHD4 ELMOD1 LRRC3B KCNQ3 RCAN2 SLC4A10 ABTB3 TNRC6B SNTG1 ATP1B1 PHF21B RASSF2 MAP3K5 NBEA THSD4 NCAM2 CACHD1 RPL30 DNAH14 GRID1 PTPRG HIVEP3 CPEB4 PTPN4 PPM1H CAMTA1 ZNF804B SORCS3 GHR UNC5C RPL23 SHANK2 NRG3 FSTL4 PPM1L ADGRL3 CIT SLC14A1 ANO4 AHI1 ATP1A3 MAN1A1 KCNQ5 NRXN3
Column: 13059_2020_2257_MOESM12_ESM.xls-Human_geneLists-SingleCell_Lake_cbl_Neuron_Purk1
Caption: each cell type, having derived cell-type markers from independent (“Methods and materials”; Additional file **12**)  Additional file 12: Table S11. Cell type marker lists used in analyses

Genes (208): MMD2 NXPH1 SIRT2 RGS20 TRPM3 NHSL1 PDZRN3 ADD3 SRGN WIF1 SHROOM3 AHCYL1 PARD3B GNG11 SERTAD1 SLC24A3 ESAM CD46 BAZ2B ARHGEF4 TMEM123 LRIG1 QKI CLU SASH1 DOCK4 GLUL LRRC4C PAMR1 CACNA1D SLC12A4 WWOX GJA1 PRKG1 HERC1 BMPR1B CLMP HIF3A ATP13A4 LSAMP MYO6 F3 CRYM CSMD1 KCNMA1 FBXL7 PTPRZ1 PTN MDGA2 CSGALNACT1 PRKCA NDRG4 SRRM3 KLHL5 PDE7B EEPD1 ZHX3 FAM184A ACSBG1 FYN GDAP1 SLCO1C1 LRP1B SLC24A2 CACNB2 LRRC39 SMPD3 CNTNAP5 GLIS3 ZNRF3 AGT HEPACAM CRB1 RFX4 ADGRG1 NFIA SERPINA1 TRPS1 NIPAL2 NDFIP2 AQP4 NDRG2 NALF1 DGKH APC GLUD1 TCF7L2 FNBP1 STON2 ANKDD1A CTNND2 GRM1 CDH5 NEBL AHCYL2 VCAN FMN2 NRXN1 NTRK2 DLGAP1 OPHN1 MAPK10 GRIN2C SOX5 NCAN CEMIP SLC25A18 MYO10 SFT2D2 SLC2A4 GLI3 WWC2 CSMD2 CAMK2G DRC11 TTYH1 TSC22D1 ZFHX4 RAPGEF3 RORA ASPH SHMT2 MT3 ADRA1A INPP4B SORBS1 LIFR STMN2 SLC13A5 MAML2 FUT9 CPE SPON1 UNC5D SYNE1 SFXN5 DOCK7 ERBB4 ENOX1 DOCK6 ZMAT1 ODF2L ARHGEF7 EPHB1 RPS6KA2 GFAP ABLIM1 PTGDS MYH9 ARHGEF26 SV2C CLSTN2 GNA14 CADM1 PRDM16 ICAM2 PPP2R2B SGCD PON2 GRIN2B DGKG SH3PXD2B GRM3 SLC7A11 ACOT11 PAIP2 NCKAP5 MEIS2 PHACTR2 KANK1 SYN3 ENTREP2 ARHGAP24 SLC8A1 ITPR2 SHC1 GABRB1 SOX6 CABLES1 ACACB LGI4 EYA2 AGBL4 XYLT1 RANBP3L ACSS1 DST PARD3 NFAT5 STK33 MGAT4C UGGT2 PLPP3 FZD3 ARHGAP5 FRMD4A RAB2A FHIT ITSN1 ALDH1A1 ADCY2 UNC5C TPD52L1 SNTG1 NRG3 ATP1B2 AUTS2 DPP10
Column: 13059_2020_2257_MOESM12_ESM.xls-Human_geneLists-SingleCell_Lake_cbl_Neuron_Purk2
Caption: each cell type, having derived cell-type markers from independent (“Methods and materials”; Additional file **12**)  Additional file 12: Table S11. Cell type marker lists used in analyses

Genes (172): CRIM1 TNIK LEF1 CFLAR S100A1 ITGA1 ZNF98 HLA-C PITPNC1 CYFIP1 IFI27 MT2A SCAMP2 ELOVL7 PROX1 IFI44 ID1 S100A13 CCNI PECAM1 GRIA2 ITGA6 XAF1 ARL15 THSD4 ADGRL2 ST6GAL1 CYYR1 UACA KLF2 SLC2A1 IFI44L HSPA1B PRKCH DOCK9 MACF1 SLC5A6 GPM6A VWF WLS IGFBP7 ITM2A UBC COBLL1 NPAS3 PREX2 CNR1 HLA-A TFRC SLC4A4 HIF3A CTSC DTNA CUTC BCL11A STOM SLCO1A2 DUSP1 OLFM3 ST8SIA6 EMCN RUNDC3B SGMS1 ARHGAP29 CA4 RYR3 SLC1A2 CDH20 CST3 LIMS2 ZBTB20 HEG1 KIAA1217 LMO2 SLC16A1 SPTBN1 RXRB SPARC BTNL9 CX3CR1 EGFL7 B4GALT6 IGF1R COL5A3 CTNNB1 FN1 CTNNA2 NKAIN3 NXN PCCA PHTF1 CTSZ ARHGAP31 ITIH5 NOSTRIN ZNF366 ELAPOR1 SERPINB6 SPARCL1 NTM ANO2 INPP5D GPR85 CD34 SGK1 EBF1 ST6GALNAC5 BSG PTPRM ST6GALNAC3 CXCL16 EMP2 CGNL1 WWTR1 PARP9 APOLD1 SYNE2 ROBO4 SPOCK2 GOT1 SLC38A5 ADGRF5 ENG PLPPR4 TBC1D4 SLC1A1 ADGRV1 PODXL S100A16 GALNT18 PCDH17 TJP1 RORA CTSS PLEKHG1 TACC1 CTLA4 CXCR4 PALMD LSAMP TASL NFKBIA GPC5 LAMA3 TMSB10 PPFIBP1 SLC1A3 MSI2 FOS SLCO2B1 MYRIP RBMS3 SLC7A5 SCARB1 CSRNP1 SLC7A1 HSPA1A CYBB ATP1A2 SDC4 ADGRL4 DLC1 KLF12 ESYT2 MTUS1 SNED1 HPSE2 FGFR3 JUN SP100 SEC61G FLI1
Column: 13059_2020_2257_MOESM12_ESM.xls-Human_geneLists-SingleCell_Lake_ctx_Astrocyte
Caption: each cell type, having derived cell-type markers from independent (“Methods and materials”; Additional file **12**)  Additional file 12: Table S11. Cell type marker lists used in analyses

Genes (168): CPED1 GALNTL6 BLNK KCNIP1 MFSD2A PKN2 ZFP36L2 DOCK2 FGD2 ATP8A2 SORL1 RNF213 COX16 PTMA ATP10A SRGAP2B ARHGAP25 PSME1 ITGAX ZNF710 RUNX1 ATM BMP2K CMTM6 FUT8 PIK3R5 CYRIB PALD1 CX3CR1 GPCPD1 EPAS1 CD74 CSF2RA RYR1 GSN DAAM2 ABCG2 EPB41L2 ANKRD44 CSF2RB SLC39A10 PTPRJ NKAIN2 FHIT ABCB1 BHLHE41 MIS18BP1 PCSK6 CHD7 QDPR PTPRE KCNQ3 SP100 SAT1 PLEKHB1 PLLP CLDN5 FLI1 MAML3 ATP10B LYN LPAR6 CMKLR1 AKAP13 ALOX5 USP54 USP53 WDFY4 HLA-E FGD4 RNF130 SYK SEPTIN7 ABCA2 SLCO3A1 XAF1 ERBB4 CLDND1 MBNL1 TMEM156 SAMSN1 FOLH1 PLCB2 LDLRAD4 ASPA PRDX1 POLR2G TJP1 DISC1 SRCIN1 FBXL7 A2M CDH18 SLC4A7 DNM1 HHIP MERTK CHST11 RIMS1 UTRN ELMO1 MAF LAPTM5 FOXP2 ANKIB1 JAM3 CLN8 PCDH7 CSF1R XKR4 LPCAT2 PTPRC UBE2E2 ZNF385B LY86 DOCK1 RPS5 FCHSD2 ERMN IFI16 ZFHX3 LRRK1 PTPRB CYFIP1 PTPRG PPIB TBC1D22A STAB1 ABCC4 FLT1 ARHGAP15 PLP1 KBTBD12 ARAP2 ZFP36L1 SH3GL3 PPP1R14A MYO1F HLA-B DOCK10 POLR2F ST6GALNAC3 NPTN PPP1R15A CMTM7 RPS18 PTPRK CREM SGK1 QKI B2M COL8A2 IL18 VRK2 MECOM PRR18 DLC1 CPVL DIAPH2 UNC5D PRDX5 FAM107B OPALIN CNPPD1 SEMA3B MYO1D TMEM178B GRID2
Column: 13059_2020_2257_MOESM12_ESM.xls-Human_geneLists-SingleCell_Lake_ctx_Endothelial
Caption: each cell type, having derived cell-type markers from independent (“Methods and materials”; Additional file **12**)  Additional file 12: Table S11. Cell type marker lists used in analyses

Genes (184): ADAM28 RNASEK CLASP2 MYRF SLC8A1 SLC4A10 ORMDL2 RHPN2 MDGA2 LRRC7 KCNMA1 GRIA4 ABCA8 BEX4 NAV3 GABRB2 PLEKHO2 GLDN PAMR1 MAP2 PFDN5 APBB1IP DOCK8 ST6GAL1 HTR2A PRDX1 PTPRN2 PSMB6 SLC9A9 AOAH NEDD8 EEF1A2 NBEA PCDHGC3 GRIN2A PIEZO1 RAB34 ATRNL1 PLXNB1 CALM1 PPP1R1B ERC2 HS6ST3 RNF167 DAB1 TAFA2 GNAS FRMD4A KIAA1217 MAP1LC3A SYN2 CDK18 NALF1 PRDX5 INPP5D PIGF ANK3 ARHGAP24 PDGFRB RFTN2 MMD2 ZMYND8 TBXAS1 RPS15A OTUD7B NOL4 ATP2B1 C3 CNTN5 CNTN4 CNTNAP5 RAVER1 P2RY12 OPALIN PSME2 MTUS2 PPP1R15A SLCO1A2 ITPR2 ST8SIA5 GRM7 VSNL1 MOB3C FNBP1 CACNA1A PDE10A RYR2 OLIG1 NEGR1 RHOC DGKB PLXDC2 PAQR6 GPRC5B NUTF2 PRPF38B ATP8B4 SCN2A RALYL ENO2 SYP R3HDM1 PCDH11X PMM1 PAIP2B GABRG3 GABBR2 CACNA2D3 LINGO2 HS3ST4 ARHGAP22 PSME1 HCN1 ATP1B1 AHI1 ASPNAT CELF4 SLCO2B1 RBP1 CADPS SYNDIG1 RASGEF1C PTMA ATP2B2 DOCK4 CACNA1C PPP3CA NFATC4 CELF2 OLFM1 CDH12 RTN1 STXBP1 PHB1 PAFAH2 GRIK2 IQCJ-SCHIP1 NEK6 NTSR2 CHRM3 MAML2 LDB2 NRG3 OXR1 NRGN GRM5 PLAU SRGAP2 CACNA1B POLR2G PIM1 DCLK1 LRFN5 ADGRL2 SFMBT2 FRMPD4 CHD5 CLIC1 MEF2A PLCD1 CHN1 PIP4K2A CSF1R CAMK2B GRIN2B MAP1B RPL18 KHDRBS2 PIGO MEF2C KCTD16 PGK1 USP11 NR4A1 LRRTM4 PRKCB CDH20 PHACTR1 RPS14 ANKS1B PPIB PLEKHA5 POLR2F PSEN1
Column: 13059_2020_2257_MOESM12_ESM.xls-Human_geneLists-SingleCell_Lake_ctx_Microglia
Caption: each cell type, having derived cell-type markers from independent (“Methods and materials”; Additional file **12**)  Additional file 12: Table S11. Cell type marker lists used in analyses

Genes (174): RIMS2 SLAIN1 PRUNE2 LANCL1 CD69 NINJ2 ITPK1 SLC5A11 CHST14 CD80 CD209 CNTN2 ZNF536 CD300A SNAP25 TRIM9 PRKAR2A AAK1 BAZ2B CD14 CD274 DIP2B CHD5 PLEKHH1 CEBPB CD83 PDE8A CH25H DSCAML1 STXBP5L DLG1 LRRC41 RBFOX2 CKLF MAN2A1 DNM3 DLGAP1 CCDC88A TMEFF2 MYT1L CCR5 CNDP1 PTGDS SHROOM4 BCAS1 CIITA SH3D19 SCD MAP4K4 NIN PLCH1 CKS2 NEDD8 NDRG1 CD4 MAP7 PLD1 MOG CD86 PDE1C SPOCK3 FGF12 HIPK2 ASIC2 KALRN ENPP2 DPYD PCLO CREB5 HPCAL1 GAB1 DOCK5 TMEM165 CCSER1 PXK ATP6V1A EPN2 FA2H TACR1 ZEB2 TENM2 RANGAP1 LAMTOR1 SRSF5 KCNIP4 CERCAM LRIG1 CD163 APBB2 CD180 CLEC7A CDC42SE1 LPAR1 CARNS1 NR4A1 ROBO2 UGT8 CD53 UNC5C MARCHF1 RBFOX1 CCL8 RGS7 CD300E KIF13A FMNL2 CDH20 CD68 MFGE8 HIP1 CSMD1 FGF14 SCD5 CDK2 CD99 NCAM2 NENF MED9 KCNQ5 CD84 AGAP1 CHSY1 CLEC9A CDKN1A CNTNAP2 PLCB1 CD226 FRMD4A FRYL CLEC4A MAL MYORG DST PHLDB1 MARK1 CCL4L2 CCRL2 CHGA NRXN3 SNTG1 LGALS3BP C10orf90 COL4A5 KIAA1755 ANO4 CD63 CD93 SLC25A12 PEX5L CNP TRIM2 MAFF MARCKSL1 CLEC5A ALCAM CLEC4E SNU13 PLPPR1 ELMO1 RPL3 CLIP4 TCF12 LHFPL3 SEZ6L OPCML AGBL4 SYNGR1 KIAA0930 CLMN SYT1 CCR1 CDCP1 CNTNAP4 CD33
Column: 13059_2020_2257_MOESM12_ESM.xls-Human_geneLists-SingleCell_Lake_ctx_Neuron
Caption: each cell type, having derived cell-type markers from independent (“Methods and materials”; Additional file **12**)  Additional file 12: Table S11. Cell type marker lists used in analyses

Genes (146): VIP TXN QKI DCXR HLA-DMA MAL HSPA1B IL20RA BACH2 FOS SOBP GLUL SHTN1 FXYD1 PDE8B SYNPR VMA21 GSTP1 FTL ZBTB20 TMSB15B PHLPP1 HADHA CCL4 CXCL2 COX16 NCKAP5 CNTN3 MIF4GD GADD45B WDR5 HSP90AB1 MID1IP1 FGFR3 INPPL1 SORBS1 PIP4K2A UBASH3B LRP2 PACRG EYA4 DOCK10 XPOT CUTC FN3K KIF1C KCNH8 TTLL7 CST3 EFHD1 CAP2 HEPN1 CNPPD1 CLDN11 RNF220 KIAA1755 PCDH9 CCL4L2 IL1RAPL1 EPHX1 EGR1 SLC44A1 PDE4B MOBP FRMD5 HSPA6 IER2 ZCCHC12 PLP1 HPR CCL3 CTNNA3 LAMTOR1 TFDP2 MOG SS18L2 EMD SLC24A2 CHST3 PPP2R2B TMEM97 CERS2 HSD17B6 KLK6 TAC3 GPR37L1 CD63 GPX4 TMSB15C TMEM144 FOSB DBI CIB1 ZCCHC18 DUSP1 FAU DNAJB1 GDPD2 TBCA CHRDL1 LPAR1 TF MAST3 SIK3 HSPA1A MARCKSL1 ATP5MGL MAFF ELOVL1 G6PC3 LITAF MAPK1 EDIL3 IP6K3 RASGRF2 TMTC2 DDIT4 GAPDH CRYL1 MBP YPEL5 TOMM5 GABARAP ITPKB TUSC3 DDO CSRP1 CCND3 TIMP2 IRAK2 GABRG2 TSPYL1 PCDH11Y CDH9 GEM CDC42EP4 IMPA2 FRMD4B H4C3 EIF5AL1 KHDRBS2 GPR143 ST18 PLCL1 IL1B TACR1
Column: 13059_2020_2257_MOESM12_ESM.xls-Human_geneLists-SingleCell_Lake_ctx_Oligodendrocyte
Caption: each cell type, having derived cell-type markers from independent (“Methods and materials”; Additional file **12**)  Additional file 12: Table S11. Cell type marker lists used in analyses

Genes (119): CYREN BLNK DNAJA1 SERINC1 RGS2 PEBP1 EPB41L1 APH1A ARL11 CCL20 ARHGDIB BIN2 CCDC167 C16orf89 TASP1 KIF3C SLC38A1 HLA-DMB C1orf162 AGT C12orf75 C3 HSPA1A ANXA5 NLK C2 C4A B2M B4GALT1 CHGB MAN1A1 ARHGAP25 TESC AOAH ARHGAP22 ATP8B4 BCL2A1 GAPDH BCL10 BAG6 ALPK3 APOC1 ARHGAP9 ALDOC ANKRD37 APOBEC3C ADM RPH3A HSPA6 CABP4 HSD11B1 MT3 ARPC1B DPYSL2 CAPNS2 CAPG BTN2A2 C2orf72 CALCR C3AR1 ALDH1L1 ANKRD22 APOC2 TMEM273 CASP10 DDX24 NDUFB2 ARRB2 ALDH4A1 BRD2 APLP2 BMF SLC23A2 ATP1B3 SARNP PRMT2IP CARD11 CASS4 NLRP1 RSKR CASP4 SCG2 IL1B BNC2 RAPGEF4 ATF3 ARPC3 CUX2 CASP1 BTK ALOX5AP ARHGAP15 DYNLL1 RXRG AP1B1 C5AR1 AXL SFXN4 CA14 RPL5 ALPK2 HSPA1B SLC22A17 IER2 BMP7 ATP5MC2 ARHGAP27 GNAO1 ATP6V0B YPEL3 GNAS ST8SIA1 BTG2 BLOC1S1 SARS1 NRCAM CCL2 B3GNT5 C16orf54
Column: 13059_2020_2257_MOESM12_ESM.xls-Human_geneLists-Sorted_Zhang_Astrocyte
Caption: each cell type, having derived cell-type markers from independent (“Methods and materials”; Additional file **12**)  Additional file 12: Table S11. Cell type marker lists used in analyses

Genes (148): ADCY2 INPP4B ACSM5 ASIC2 TOLLIP DLGAP4 EIF1B SPOCK2 ACP3 DLX5 ATRNL1 HSBP1 AEN NDUFV2 SH3PXD2A MAGI3 DYNLL1 KLHL5 OPRK1 PTGS2 ZBTB16 PTGES3 PLD5 RAN PROX1 HSPA1A ABCC4 OSBPL6 SMARCA2 PIP5K1B MINAR1 TRPM3 GRIN3A ABI3 PLS3 ADCY7 ABL2 DNER DLX1 ADAM28 ENTPD3 MRPL50 LLPH NFIL3 GGH EGR2 EPB41L2 ALOX5 GAD2 DDT H2AZ1 WSB1 MPDZ RGMB JUN APBA1 LMAN2L FGF14 SEMA5B PDHB PARM1 MEF2C GABRA1 EMG1 GRPR AIF1 KCNC2 PPP2R5C NDUFB5 ADPRH HSPD1 ADORA3 KLHL13 PDS5B HEPN1 HLA-DMA IL1B GAD1 PRMT1 LEPROTL1 EPHA6 SORCS1 ABHD15 LGI2 GALNT18 KPNA2 MICU1 HSPA8 ADM CADPS2 PLEKHA1 HSP90AA1 PHF5A MBTPS2 ATP8B1 A2M CDC14B DUSP12 ADAMTS4 HHIP EGR1 PPARGC1A KCNT1 ALG11 RBFOX1 KIT PSMB1 ADAP2 RGS16 CRACD FOS GADD45B ANKRD26 ABCB4 KCNIP1 H2BC7 RFX3 PID1 MAFB GNB1 RPL34 HS6ST2 FUBP3 GABARAPL2 ACOT9 ELMOD1 GRIA1 EXT2 PLS1 ADRB2 LONRF3 FAM174A SOX6 ACTB KHDRBS1 HBEGF ACSL1 FSTL5 PTCHD4 LIN7A FAM216A COXFA4 EPB41L3 NXPH1 PDCL PA2G4 BRINP1 OAT
Column: 13059_2020_2257_MOESM12_ESM.xls-Human_geneLists-Sorted_Zhang_Microglia
Caption: each cell type, having derived cell-type markers from independent (“Methods and materials”; Additional file **12**)  Additional file 12: Table S11. Cell type marker lists used in analyses

Genes (119): KIFAP3 CCT8 RUNDC3B PHF14 DBI FTL AMPH EVI2A CD9 PEX39 COPS8 PALS2 ERMN ELOVL1 GJB1 PLXNA2 DCK TMEM59L PAK3 BTG2 DUSP1 LRATD2 DNAJB1 GREM1 PLD3 EGR1 EGR2 MAP2 FOLH1 NCALD RAB2A DMRT2 DACT1 CIB1 CD22 FGF1 CALB1 CEMIP CERS2 FIS1 ATP5MC2 ACTR6 ENTREP2 CYCS CCL4L2 EIF5AL1 FAM107B NECAB2 CUTC ARL4C CFTR CNP CRHBP AP1S2 SPIN1 CKS2 B4GALT3 TLE5 ELAVL2 CDK5 ATP5MG CTTNBP2 DLL1 CLIC1 EMG1 GPR37 TRPS1 BEX4 CNDP1 ERBB3 CD63 CCL3 CCL4 RAP1GAP FCGR1A CLDN11 CCNA1 ATP1A3 CD83 RARB NDRG4 PTPRS EPHB6 DAAM2 FOSB CNTN2 CDH19 ITGA8 TOX3 FOS CYB5R2 CDKN1C FGFR1 CYP51A1 DBNDD2 SYNJ2 DUSP10 CRYAB CMTM5 COL25A1 CNR1 CDKN1A FEZ1 GABARAP TSC22D1 CCNG2 ADAMTS6 GLDN CNPPD1 CKLF HAPLN2 GAS1 COX16 DNM1 FPR1 GAL3ST4 ATP1B1 CLDND1 FAU
Column: 13059_2020_2257_MOESM12_ESM.xls-Human_geneLists-Sorted_Zhang_Neuron
Caption: each cell type, having derived cell-type markers from independent (“Methods and materials”; Additional file **12**)  Additional file 12: Table S11. Cell type marker lists used in analyses

Paper: PMC7844938 (part 2 of 3)
